Paper: PMC13321353
Source: Rummagene, which extracts columns of genes from supplementary tables. Genes are given as human symbols even where the study used another organism, and not in the table's order.

Column: v1.xml-TABLE_1-Gene_symbol
Genes (26): AICDA BTK CD40LG CYBA CYBB DCLRE1C FOXP3 HPS1 HPS4 HPS6 ICOS IL10RA IL2RA LRBA MEFV MVK NCF2 NCF4 PTEN RET SH2D1A SKIC3 SLC37A4 STXBP2 WAS XIAP

Column: v1.xml-TABLE_4-Gene_symbol
Genes (66): ABCB11 ABCB4 ABCC2 ABCG5 ABCG8 AKR1D1 ALDOB AMACR ATP8B1 BAAT CC2D2A CFTR CLDN1 CYP27A1 CYP7A1 CYP7B1 DCDC2 DGUOK DHCR7 EHHADH FAH GPBAR1 HNF1B HSD17B4 HSD3B7 INVS JAG1 LIPA MKS1 MPV17 NOTCH2 NPC1 NPC2 NPHP1 NPHP3 NPHP4 NR1H4 PEX1 PEX10 PEX11B PEX12 PEX13 PEX14 PEX16 PEX19 PEX2 PEX26 PEX3 PEX5 PEX6 PEX7 PKHD1 POLG SCP2 SERPINA1 SLC10A1 SLC10A2 SLC25A13 SLC27A5 SMPD1 TJP2 TMEM216 TRMU UGT1A1 VIPAS39 VPS33B

Column: v1.xml-Table_6-Gene_symbol
Genes (17): APC BMPR1A CDH1 CHEK2 EPCAM GREM1 MLH1 MSH2 MSH6 MUTYH PMS2 POLD1 POLE PTEN SMAD4 STK11 TP53
